Paper: PMC11985296
Source: Rummagene, which extracts columns of genes from supplementary tables. Genes are given as human symbols even where the study used another organism, and not in the table's order.

Column: v1.xml-Table_3-Gene
Genes (49): ADCY5, ADNP, ANKRD11, ARID1B, ASXL3, ATP1A3, CACNA1A, CAMTA1, CLTC, COL4A1, CREBBP, CTNNB1, DDX3X, DYNC1H1, DYRK1A, EBF3, ERCC6, FOXP1, GATAD2B, GNAO1, ITPR1, KAT6A, KDM5C, KIF1A, KMT2B, KMT2D, MECP2, MED13L, PACS1, POGZ, POLG, PTPN11, SATB2, SCN2A, SETBP1, SETD5, SHANK3, SLC2A1, SOX5, SPAST, SPTBN2, SRCAP, SYNGAP1, TBC1D24, TPP1, TUBB4A, WAC, WDR45, ZBTB18
